Paper: PMC2386836
Gene lists read by software from the paper's tables and supplementary files (Rummagene). Names were converted to human gene symbols, whatever the organism studied; row order is not kept.

Column: pmed.0050094.st001.doc-0-SPARC
Caption: and down-regulated 295 genes >2-fold, compared with the vegf 5′mut-tumors (see gene lists in **Tables S1**)  List of All Genes Selectively Up-regulated in vegf 5′UTR-Expressing Tumors(462 KB DOC)  Click here for additional data file
Genes (324): ABCA3 ABCC2 ABCC3 ABLIM2 ABLIM3 ABTB3 ACAA2 ACO1 ACOX2 ACTL6B ADAMTS7 ADM AGTPBP1 AIFM1 AK4 ALDH1A3 ALDOC ALK ANGPTL4 APOBEC3G APOO ARFGAP3 ARHGAP42 ARHGDIB ARL4C ARL6IP5 ASGR1 ASPH B3GNT4 BCL6 BNIP3 BNIP3L C14orf132 C6orf15 CA12 CA9 CAMK2N1 CAPS CAT CAV2 CD33 CD44 CD55 CD58 CDC42BPA CDC42EP2 CDH4 CDKN2D CEMIP2 CGB1 CHDH CHST6 CITED1 CLCN3 CLDN2 COL12A1 COL13A1 COL18A1 COL7A1 CORO2A CPNE7 CRIP2 CRYM CSF1R CSGALNACT1 CSPG4 CXCL1 CXCL2 CXCL8 CXCR4 CXXC4 CYP24A1 CYP3A5 DBP DDIT4 DENND2A DEPP1 DIAPH2 DICER1 DMBT1 DSC2 DSG2 DUSP6 DYNC2I1 ECH1 EGFR EHF EIF2AK1 EIF4B EMP1 ENKD1 ENO2 EPAS1 EPS8 ERMP1 ERO1A ERRFI1 ETV2 EXOC4 F10 FAM107B FAM162A FANK1 FARP1 FGF19 FGF9 FHOD3 FKBP1B FNDC11 FOXD1 FRY FUT8 FZD7 GALNT4 GBE1 GEM GET1 GGTLC1 GGTLC2 GJC1 GLDC GLRX GPC4 GPI HBG1 HDAC2 HDAC4 HILPDA HIPK2 HIVEP3 HK1 HKDC1 HLCS HOXA13 HOXA4 HPCA HPCAL1 HS3ST1 HSD11B1L HSPH1 HYAL3 ICA1 IER3 IL32 IL38 INPP5F INSIG2 IRX5 JAG1 KANK1 KATNAL1 KCNMB4 KCNN4 KCNQ1 KCNS3 KDM3A KDM4C KDM5B KHDRBS3 KLF6 KLRC1 KLRC2 KLRC3 KLRC4 KREMEN2 KRT6B KRT6C LAMA3 LCP1 LGALS1 LGALS3 LIF LOXL2 LRP8 MAP3K15 MAP3K5 MC1R MGLL MIA MIPEP MMP7 MORC4 MSN MSX1 MXI1 MYBL1 MYBPH MYH9 MYL11 MYO1E MYO5A NAV3 NCKAP1L NDRG1 NEDD9 NES NFE2 NKAIN1 NMB NOSTRIN NPNT NR4A2 OXCT1 P4HA1 P4HA2 PAPSS2 PAQR8 PBX3 PC PCSK4 PCSK9 PDXK PGK1 PHKB PHLDA2 PITPNC1 PLA2G4A PLAT PLAU PLCB3 PLD1 PLEKHS1 PLOD2 PMEPA1 PNMA1 POC1B POM121 PON3 POPDC3 POU3F2 PPP1R14C PPP1R1A PPP6R1 PRF1 PRKAR2B PRKDC PRPH PRR4 PRSS12 PRSS2 PRSS3 PRXL2A PSD3 PTK6 PTPN14 PXDN RAB11FIP4 RAB40B RAMP1 REEP1 REEP3 RGS2 RIC1 RIMKLA RNASE1 RNF128 RNF182 RNF24 SAP30 SAT1 SCML1 SCN4B SDR16C5 SEMA6A SERPINA5 SERPINB6 SERPINE2 SESTD1 SFT2D3 SH3RF2 SHANK2 SLC1A1 SLC20A1 SLC25A37 SLC38A2 SLC67A1 SLC9A7 SLCO4A1 SMURF2 SNCG SNTB1 SNX25 SORL1 SOX9 SPAG4 SPATA13 SPATA20 SPRY1 SPRY4 SSC4D SSX2IP STAU2 STC2 STMN3 STN1 SYT13 TBC1D16 TBC1D4 TBC1D8 TESC TGFBI TMEM158 TMOD1 TMT1A TNFRSF6B TNNI2 TOMM20 TSC22D1 TTC3 UHRF2 UPP1 VAT1 VCAN VEGFA VGF WDR37 WDR54 WNT16 WWTR1 YEATS2 ZNF395 ZNF426 ZNG1B ZNRF1
